Gene lists read by software from the paper's tables and supplementary files (Rummagene). Names were converted to human gene symbols, whatever the organism studied; row order is not kept.

Genes (6): C2 C3 C4A C5 C6 C7
Column: 41380_2021_1202_MOESM8_ESM.xlsx-Human_EP_netwas_top1000_cluster-Supplementary_Table_S7a_Functional_enrichment_of_depression-associated_ependyaml_cell_clusters_from_human; 41380_2021_1202_MOESM8_ESM.xlsx-Mouse_EP_netwas_top1000_cluster-Supplementary_Table_S7b_Functional_enrichement_of_depression-associated_ependymal_cell_clusters_from_mouse
Caption: chromatin modification, synaptic transmission, immune responses, and learning and memory (Fig. 3c, Supplementary Fig. **S7**)  Supplementary Table S7

Genes (41): ASAP1 CCDC78 CELSR1 CELSR2 CELSR3 DNAH10 DNAH9 DRC1 DVL1 DVL2 DVL3 E2F4 EXOSC6 FOXJ1 FOXO1 FOXO4 FZD3 HDAC1 KATNB1 KIF5A LGALS3BP NFKB1 NFKB2 ODF1 PLK4 POC5 PRICKLE1 PTPN23 RFX3 RSPH10B RSPH9 SAP30 SIN3B SPAG6 TTLL6 TUBB4A ULK4 VANGL1 VANGL2 WNT2B WNT9A
Column: 41380_2021_1202_MOESM6_ESM.xlsx-Sheet1-Supplementary_Table_S5_p11-interecting_PCP_genes
Caption: and Rfx3, the master genes of cilia and PCP (Fig. 3c and Supplementary Table **S5**)  Supplementary Table S5

Paper: PMC8873010
